Gene lists read by software from the paper's tables and supplementary files (Rummagene). Names were converted to human gene symbols, whatever the organism studied; row order is not kept.

Genes (2074): GREB1, ACTBL2, TMEM92, DNAAF1, LRP1B, FBXO27, RGS9, ALS2CL, LCN2, SERINC2, ULBP1, GOLGA8B, SEMA3F, PRDM16, IMPA2, AQP5, TGFA, ZNF560, KCNJ5, ELMO1, DGKI, KDELR3, ACSS1, UPK2, SLC25A48, MTARC2, PRRT4, NUAK2, MVP, RHOC, FAXDC2, POMC, PARP4, ATP10B, TTC29, HOGA1, SPATA18, SAXO3, KRT24, FOXD3, NWD2, GSTM5, KRTAP5-10, MAGI2, NRP2, ARHGAP20, KCNJ3, BMERB1, LGALS3, MLIP, GLDN, CROCC2, FJX1, CATSPER1, STING1, SDC1, SEMA3D, NPW, CIMIP5, TREH, PDZRN4, FGFR2, COL27A1, FREM3, PGA5, DCX, ARC, IL17RD, FNDC4, COLEC10, CADM3, CLCNKA, CST5, GFAP, SLC6A14, PLEC, NOL4, CDH13, CRIPTO, UNC45B, ARHGEF2, CBARP, TMEM132D, MLPH, AMIGO2, ELOVL6, KHDRBS2, PDE1C, LAMA2, PYGM, LRRTM1, GP5, NINJ1, KCND2, METTL24, CTNND2, LRRC8E, DGCR6, PRELID3A, RTL4, CCND1, STX1B, PCDHB12, STC2, TENM3, CLU, IQCH, CTSF, KLK3, APLN, PRSS3, LSR, PODN, CFAP54, ETV4, TNNI3, CHRDL1, PAX9, IL33, NKPD1, TDRD12, SGPP2, TIPARP, MMRN1, MTMR11, ECM1, COL9A3, SULT2B1, MMEL1, DENND6A, KLRG1, AP1S3, MPHOSPH9, COL8A2, AKR1E2, PAPLN, MYH6, ST3GAL6, SSBP2, PEG3, TSPAN8, GOLT1A, ZDHHC11B, CAPN6, MLF1, PRSS57, LOXL1, SDK2, AHNAK2, RNF150, KLF15, TFPI, SNX22, RAG2, GRM4, STRA6, WNT9B, ADGRA1, TRIM9, TMC7, FRMPD4, TYRO3, NUPR1, IGSF5, TCIM, SLC25A33, RNF24, ZNF98, LMTK3, KCTD16, DAW1, PCDH11X, SEZ6L2, PDLIM1, NALF1, RORB, LDLRAD1, CDADC1, KCNA2, SLC5A2, CECR2, ETNK2, CFI, ANKRD37, CHRNB4, REEP2, CCDC154, FAM181B, PCDH8, SLC16A9, GRIA1, MAGEE2, SEMA5B, KLRC1, OPCML, FOXQ1, PXDN, CDC42BPG, CRACR2B, C6, EBF4, ZNF883, APLNR, CDH16, TRIM47, NMU, HS6ST2, NELL2, FOLH1, HIP1, AK1, SNED1, NKAIN4, HAS2, PCSK2, SRL, FGF10, TAC1, BAX, HS3ST1, GPR61, CYP2S1, ERO1B, ABTB3, WSCD2, FAM13C, CCDC9B, ADH1C, BICD1, GLS2, DTX4, DOK4, CPXM1, GCNA, ARSJ, SLC35F4, CTTNBP2, SLC4A1, GLDC, CNTN5, SLC5A7, CDKN1A, SETBP1, NTM, FAT2, HSD3B7, VASN, CASQ2, PALM, BANF2, TMC3, ALK, ZNF710, ETHE1, C16orf86, APBA1, ARAP2, PCDH17, MAB21L3, SLITRK2, LYPD3, PITPNM2, S100A7, AMDHD1, ZPBP, SYNPO, RANBP3L, TPH1, OXCT1, ZNF750, ASPNAT, KRT15, SPSB1, RGS3, MPPED2, GPR63, HES4, PLA2G10, SHH, UBTD1, COL11A1, CHI3L2, ZSWIM5, SMIM10, PPARG, ATOH8, SLC26A4, USP49, BEAN1, FBXO2, GPR132, CAPN3, KLK5, TOP6BL, DOK7, ZNF536, C1QTNF12, SUSD2, PRTN3, S100A16, HMGA2, NEURL1B, SFTPB, RAET1G, GIPC3, COMP, KLK11, EVPL, CXXC4, C12orf56, LRRC75A, SRRM3, RIPPLY3, CTSC, C1QL4, CDC42EP1, FMR1NB, TMC6, ART5, KRT27, ARX, DLX4, TRPM6, TRHR, TUB, RSPO3, ACSL6, CCBE1, KCTD8, MARCHF10, SLC22A31, DCN, MYOT, PLEKHN1, ELAPOR1, DLG2, GAP43, TGFBR3, IQSEC3, RAPGEF5, XPR1, SFRP1, BRSK2, TMSB15A, SCEL, PRSS23, BMP5, ARSI, ANKRD30BL, SLC27A2, RGS8, SACK1A, PROM1, ADAMTS17, SHLD2, GRM8, TMEM139, KCNK2, SLC39A12, ASXL3, SNAI1, H2AC25, VAV3, HES6, STK32A, LRIG1, SCML2, GRAMD2A, COL25A1, POPDC1, KRTDAP, PRR29, PPARGC1A, ASB12, S100A9, ECT2L, GPRASP1, AADAC, TMEM132E, GPR78, ARHGAP19, CCL7, SH3GL2, MMP16, CYP17A1, ADAMTSL4, PRDM1, GAS1, SPATA25, LBR, SPINT1, C1QTNF1, SPRED3, TEAD2, NAIP, SELENOV, SLC25A25, CLSTN2, SLC17A7, TBXA2R, PCDHGC5, RRAGD, TOB1, TMEM117, ALDH1A3, IL6R, PI3, P3H3, TGM2, CYTL1, NEK10, ACSM1, NLGN1, LRRIQ4, PIEZO2, CLEC4M, CFAP52, CRTAC1, MLLT3, MUC20, PLEKHH1, GPM6B, PCDHGA9, MXRA8, IER5, OXGR1, KCNK5, RRAS, MYOC, EPHX3, LAMB4, CDKN2B, AMD1, GDF9, DYSF, MTSS1, CDKN2A, FBXO24, ALDH1L2, DCHS2, PLPP4, CADM2, SLPI, FAM20A, SPATA17, ABHD17C, MAN1A1, RAMP1, PCDHB8, NPFFR1, GRIP1, DPY19L2, NIM1K, KCNJ2, CCL17, PTGER1, FLRT1, CX3CL1, RINL, PRR9, TMEM47, SLC26A7, PCDHB2, LYVE1, DYRK3, KCNS3, RBM24, RDH5, STK32B, DNAJB5, TTC9, B3GNT8, CYP1B1, FOXH1, KIF19, ITGAD, SREBF1, PIP5KL1, ADAM21, DEPTOR, MYO6, RFX2, FBXW10, AEN, ODAM, FOXN1, PLCH1, SPOCK1, COL6A6, HK2, PALM3, GPR162, WNK4, ETV5, PTHLH, PLPPR3, SPSB4, ADGRF1, HMCN2, ANK2, CNTN1, PCSK1N, ANKK1, CDT1, TIFA, ATP8A2, EYA1, MET, MICALL2, PLXNA3, IGSF1, CFAP47, CUX2, PAIP2B, USP51, C13orf46, SH3RF1, CRY1, CHODL, PRRX1, NEBL, LRP8, ITPKA, PANK1, SLC6A4, ALDH3B1, MALL, SH2D5, UBE2E2, GPAT3, DSEL, TSLP, PAPOLB, LRIT2, CBS, LCN12, BIRC7, ARL6IP4, ITGA6, KIAA1755, FAM43A, RNF17, IRS4, TGFB1I1, SLC6A15, STXBP5L, TEAD4, NAV3, CRACR2A, C10orf67, C20orf204, CST2, LAYN, ABR, CCN3, CTSH, LAMB3, ALOX15B, CELF5, MEX3A, LMOD1, TMEM44, ENTPD8, LMO3, ICAM5, RNF157, TRAK2, GLOD5, IGDCC4, SLC30A3, DNAI2, HS6ST3, C8orf48, PDZK1IP1, TESC, FIBIN, PLA2G3, MYL4, C5AR2, MYO3B, SLC2A12, PLD3, KLHL32, MT1G, ABCA4, ADIG, PRTG, C15orf62, MAST1, NPDC1, ENPP3, TNFRSF11B, ESPN, BCL2L2-PABPN1, ZNF474, B4GALNT3, VSTM2L, CBLN2, EFNA4, PBX4, GOLGA8A, TMSB4X, PLEKHD1, IL36RN, TSPAN2, FAM234B, OBP2B, PCYT1B, MOCOS, SOX4, GBX2, SYT8, ZMAT4, SLC29A4, PHYHIP, CNTNAP1, CFAP43, ST3GAL5, SCN3A, UACA, ABTB2, NPTX2, APOE, SCRG1, SELENOP, MPZL2, NT5C1A, SLC6A16, EPHB3, LRRIQ1, CAMK1, RPS6KA6, DZIP1L, FGF4, GLT8D2, GOLGA7B, NOS1, EFNA3, OPRK1, SLC27A6, MPZL3, WDR38, NT5DC2, MMP11, PLEKHA4, ABCC12, STXBP6, ATP8B2, GALNT12, RGS16, HOATZ, ADGRA3, TENT5C, ACACB, TNIK, CHST2, MYOM3, TCEAL5, HPGDS, CHI3L1, PLXNA4, KLK2, CNTN3, DLGAP4, ACR, IGFBP3, DPP6, GABRB2, BAIAP3, RAB6C, PPY, ALDH1A1, AMBP, KLC3, TTN, BRINP2, NANOS3, PI15, RASGRF1, ACADM, PDGFRA, SLC34A3, TIAM1, TMSB10, OGN, PTCHD4, DOCK9, CCND2, TTLL9, S100A4, IGSF3, TNFRSF10B, SVEP1, G0S2, GLRB, S100A10, CHRNA4, CBX2, ANKDD1A, TAF4B, STAB2, CREB5, CIMIP6, LMNTD1, ROPN1B, HDAC4, BBLN, EPM2A, PDYN, PDZD2, IHO1, FUT2, HPCAL4, SCN3B, C14orf132, CAMK2N2, IGFL4, WASF3, ARHGDIG, SLC6A1, TDRD5, IRS1, GJA4, SHISAL1, KRT14, RSPO4, GJD4, DPYSL4, TULP1, DCDC1, RAB27A, CYS1, MFAP4, XPNPEP2, SMPD3, GPR137C, WDR72, LCN6, FOS, GNAO1, BMPER, VWA1, SYT2, SLC39A10, FAM163A, CLGN, DCST2, SYT9, EVA1A, SOX18, P4HA2, PRAF2, SH3GL1, TAX1BP3, INAVA, MYCN, ADAMTS18, SPATA4, ABCG4, SYNDIG1L, ARHGAP24, SH2D4B, DOK5, FGFBP2, NPAS3, OCA2, SUSD4, SLC25A15, KCNA1, ABCD2, ABLIM3, PID1, ALPL, CDC42EP3, SCN4A, DNAAF8, TNS3, DIO3, RASD2, SGK3, RUNX1T1, TMPRSS3, ANGPTL5, RXFP4, SNTA1, PRR15L, GRIN3B, DNAH6, SFN, TDRD10, SH2D4A, FCGBP, MAP3K6, LTBP1, MXRA5, GALE, SPATA31H1, SLC67A1, FAM180B, ANGPTL1, MUC1, PSD2, PPP1R13L, TXNDC16, DMBX1, CDH4, CCDC85A, LAMA1, SMIM1, SYP, RELN, STEAP2, EPHA3, SOX11, ARHGEF28, RGL3, CYTH3, CMTM1, GIPR, SLC7A6, RGS7BP, HSPA12A, CATSPER2, PPP1R14B, PDZD7, RAG1, NPY5R, KCNMB2, PEAR1, CLCNKB, PRSS53, NAALAD2, TNR, CFAP210, FAM89B, SLC34A2, RTEL1, EGR1, ART4, PAK3, SLCO4A1, DMD, PAX1, RYR2, C1QL1, BCL2, MEOX2, KISS1R, RUNX2, KIRREL3, TBC1D32, MT1F, TCERG1L, SPATA9, CWH43, NEK5, LONRF3, MYBPH, TP63, CYP26B1, CYP7B1, ETNPPL, S100A5, GRIP2, CMTM3, MDFI, LAMC3, NXN, ADGRV1, CRYAB, COLGALT2, PHLDA2, CAPN12, FAHD2A, TC2N, VWA5B1, TRPM3, EPS8, STARD13, TUBA8, CTH, LDLRAD3, MROH6, GPR37L1, FHDC1, CXorf58, PRKCQ, TRPC6, TMEM163, CASZ1, FRAS1, PLPP2, JAG2, CFAP90, AGTR1, LINGO2, WIPF3, GNA14, PCGF5, FAM81B, HPN, SFRP5, PDLIM7, GPER1, TRIM7, IPCEF1, KIF1A, MINDY1, DCAF17, MTTP, CDH8, MAMDC2, NPC2, FSTL4, FAM131C, LRRC4C, C9orf152, AVPR1A, NUP62CL, CA7, CNIH3, EPOR, PLP2, TMEM108, SYDE2, KASH5, WFS1, SRD5A2, MAPK13, GAS2, FRMPD1, TMC5, CCDC188, MUC21, C1orf115, TCTN2, SPRR2D, RERGL, PDE11A, MEI4, EGF, EML1, SMCO3, RASL11A, FAM216B, TRIM50, CACNA1D, MYO16, CYP2E1, F2R, NOD1, SLC35F2, MAPK8IP2, RASL11B, ZGLP1, LRG1, DIRAS2, C9orf43, FREM2, LMX1B, ID3, TNMD, TECTA, ENO4, CMA1, NLRP12, FBXO30, RAB29, KCNV1, PPP1R1B, PCDHB16, PLA2R1, MESP2, PSG1, FAM167A, KCNN4, CLMP, ICAM1, CDH6, HES2, HTR1E, B3GNT3, OLFML1, SAMD5, RASAL2, VWA5B2, ARHGAP6, LSAMP, IQGAP2, CDRT4, LCN10, TMEM220, KRT19, DYNC1I1, PRDM8, SIGLEC15, CYP26C1, TMEM79, PTP4A3, CITED2, LRFN5, DAB2IP, CACNA2D2, OGDHL, DOK6, CA12, UBE2QL1, CDKL1, GPR37, RFX8, CD151, S100A11, GHR, RARB, TENM2, TMEM59L, PLEKHG4B, NRCAM, KCP, CELF4, SHROOM4, PXDC1, MFGE8, TGFB1, ABCC9, SCARA5, GPR155, GPRC5B, KCNA3, GGCT, HBA1, CYP21A2, ATP10A, ABI3BP, ABCC6, SPAG4, TBX5, SPIRE2, CCDC33, TMEM229A, C16orf46, PXYLP1, VSIG10L, GPT, TNFSF4, FBXO15, ACTN1, MN1, ADORA1, FGF11, AKR1C2, DEUP1, LRP4, CYSLTR2, IP6K3, REM2, GRIK3, MIOX, KIT, ISM1, LURAP1L, ABLIM1, SAMD1, CFAP96, MYH10, TGFBR1, TMEM232, ACKR3, C6orf52, VSTM1, WNT7B, MYEF2, ABHD1, IL1RAP, EPHA2, PLAAT5, IGSF9B, TRIM36, BASP1, CYP26A1, SPDYA, PHLDA3, CTXN1, MS4A12, SMPDL3B, CDSN, MACROD2, CSF2, GLI3, QPCT, DIXDC1, OPHN1, SLC12A5, KCNQ3, UNC5A, SBSPON, MT1M, KLHL10, DIO2, PPIL6, MEDAG, ABCA9, TSPAN19, GOLGA8Q, IL12A, SPAG5, SSC5D, LRCOL1, CACNB1, KCNIP4, PKHD1L1, SRPX, DUSP8, RFX4, DAPL1, KLK10, TNFSF15, OMD, CNTNAP2, STPG3, HTR2A, PCK1, SHC3, GALNTL6, CCDC87, ARHGAP27, MFSD2A, F10, HLX, ZCCHC12, ILDR2, CPEB4, SCGB2A1, DRD4, AOC1, PROK1, GALNT7, FRMPD2, BCL11B, TIMP4, MAFB, CNTNAP3, PCDHB7, CACNB4, NFE2L3, AGPAT4, ELOVL7, TAT, NXNL2, DLL4, CA4, M1AP, ATOH7, GPX1, THRSP, EFR3B, LRRC52, HSDL1, GPD1, TOR4A, ENPP1, MLNR, ENTPD2, BHLHE22, SYTL1, KLHL3, CDKN2C, TNFRSF19, SLC39A14, IL1RAPL1, UPK3A, GABRD, SASH1, DDX43, LGALS1, ARHGEF33, CA11, CRABP2, ANKRD65, PKNOX2, EXOC3L2, DACT2, UCN, DRICH1, PRKCE, CRABP1, B3GNT7, CMYA5, DGAT2L6, LIFR, NKX2-3, APOBEC2, NSG1, SERPINA1, PCDHAC2, TMEM98, FYN, FGF7, TMEM132C, CNFN, TBX22, HBB, MAPK4, TNC, CPXM2, GRB7, TNS1, NCAM1, SYBU, ABHD12B, CDHR3, HP, HSPB6, PCDHB9, EFCAB13, REN, SNORC, KCND3, RADIL, HTR3C, CFAP45, ASGR1, C1S, SLC22A4, C16orf96, PLA2G5, EPHA4, DUSP23, BCHE, AGRN, SYT12, SYNC, GADD45G, GTF2H4, NRXN1, PNMA8B, SERGEF, TLE1, HUNK, PTPRQ, FTCDNL1, ANO5, DPP4, RADX, SULT1C4, LAMP5, OOEP, SORBS2, PCDHGC4, LTK, KCTD1, AK5, SLC4A5, TMEM255A, FANCD2OS, DNASE1L2, CARNS1, MYLK4, DPY19L1, COPZ2, PI16, FMO2, HFM1, IRAK2, PRDM11, SPINK6, RIMS4, MT1H, PCDH12, TCEAL2, MSMP, GOLGA8K, TLCD1, HES1, SH3BGRL3, PRKAA2, KLK15, PAPSS2, CAPNS2, UTS2R, TSPAN18, GPR161, SEC14L5, PRRT2, MGAT3, PRSS1, NGFR, MFAP2, ADH1B, PPP1R16B, SYT16, RHOU, PELI2, ALDH1B1, CD58, AKR7A3, L3MBTL4, DLG4, ST20-MTHFS, S100B, SLC19A2, BEX1, ABCC11, CACNA1B, GPR83, UNC5CL, SPRY4, SDC3, CDH22, PRMT8, LRATD1, TMEM63B, MOB3B, C1QTNF7, PTPN20, OR7A5, QRFPR, PTCHD3, KCNJ13, PTGFR, KRT85, CHRNA7, TSC22D1, NMNAT3, EML6, TENM1, TRAM2, KIZ, FNIP2, TMEM253, ALDH1A2, SNCG, C1orf116, ROM1, RNF183, IL1R2, TSPO2, GPM6A, PC, DUSP4, LGR5, PDE4C, GRIA3, PLEKHG2, SLC24A3, SAMD10, ELOVL5, FERMT1, ARHGAP23, DCUN1D3, RIMS3, DBX2, AGR2, ISYNA1, HPSE2, LY6G6C, CAB39L, LRATD2, KLK4, ELFN1, WDR17, NEGR1, ST18, ITPR1, PRSS12, NCMAP, EFHB, TLE4, HRK, CHST7, SLC28A2, RSPH9, ITGB5, CDC42EP5, INF2, TIMP1, AKR1C1, FOXRED2, WNT5B, HRH1, ARHGAP36, LGI2, GGN, PERM1, CXCL12, ASTN1, NMNAT2, ECE1, PRR18, GPC3, DDB2, ANKRD35, STYXL2, TTC34, ROR1, HAND2, EMP3, TRIM61, TSPAN5, SHF, PDLIM3, CD164L2, ZFP36L1, CCDC81, NRK, NEXN, MRPL14, FRMD5, NHSL2, CACNG4, LYPD6, TTC39B, TXNDC5, SEC14L3, BNIPL, FBXO17, CFAP299, PLXND1, ABCC4, HIGD1B, DNAH8, IGFBP6, DNAJB4, PLCB4, TMPRSS6, TMEM130, PLSCR4, FHL2, ATP2C2, IGFBP2, MLLT11, PCDHA4, PRR36, ERICH5, ROR2, OR4D10, CSPG5, LIPH, NMB, WNT11, SPMIP6, DIO1, USB1, SOX21, CDA, AUTS2, PWWP3B, WASF1, CNTNAP3C, GLT1D1, ERP27, PIMREG, ENTPD1, MCMDC2, OLAH, ADAM22, RPS6KA5, SFXN3, DBNDD1, RBM20, MAD2L2, COL13A1, PIWIL1, SERPIND1, OLFM3, NEB, SYCE3, PPFIA2, AQP8, USP44, KRT80, DPYSL3, SRCIN1, DRAXIN, CSGALNACT1, C7, AIF1L, CLDN16, APLP2, TRMT9B, ASPHD1, PDE9A, GRIK4, FOXP2, CD1A, NFASC, VIPR2, FXYD6, ZFYVE19, KLK13, PTMS, MAP2, CBLN1, TFF2, FMO1, CCDC80, SAXO1, ZMAT3, HHIP, GSTM3, ANXA1, C10orf95, ADGRE5, SLITRK4, SFMBT1, VEPH1, ACOT11, SLC7A1, RYR1, IL20RA, LEKR1, RGS9BP, DRC9, CHD9NB, GDF15, FAXC, NPTX1, KL, SYNE1, PRR19, IGF2BP2, FUT3, FAM124A, LANCL3, SLC1A1, NEXMIF, PAQR3, LPAR1, NPTXR, PFKFB2, TGFBR3L, GGTLC3, CDON, RPRM, LGALS12, GOLM1, SYN1, MTERF4, MESP1, TPO, STAC, TUBA4A, MCC, BMP8A, PLA2G2E, SPRN, DUSP6, GSDMB, ULBP2, GPR4, COL10A1, CTNNA2, CITED1, MST1R, OSBPL6, TRIM63, LIMK1, CD109, DKK2, ENTREP2, CFAP46, B3GALT5, CACNA1H, BCO2, BID, QSOX1, FAM167B, RAP1GAP, CBY2, MYBPHL, TDRD9, EDA2R, P2RY4, BICDL2, TMEM171, B4GALNT2, FLRT3, SLC26A8, FRRS1, GDF5, FAR2, FAM3B, CLDN1, PRIMA1, SNX25, NICOL1, LPL, SCTR, CA2, COL23A1, SHISA6, PNMT, CRLF1, ARSL, SCARA3, ABCC2, PPP4R4, PLAGL1, RAET1E, COL15A1, IFTAP, GAS7, S100A6, CXCL14, PRSS2, CCL13, AKAP3, SLC6A6, LPAR5, PCDHGB2, ZSCAN4, MYRIP, CD300LG, STRADB, HEPH, SFTPA1, CST6, DYNLRB2, EMB, PRKCA, OTOS, CCDC110, SCN1B, EDARADD, RGS17, MYO1G, TAFA5, RASSF6, CDH15, SLC9A2, GPR142, RELL1, TMEM170B, TGM1, GRIN2C, PRR32, GABBR2, PRR15, GRIN1, IFT70B, FABP4, SKOR2, JPH2, MMP14, PFKFB1, GOLGA8R, KLHDC8A, HSD17B14, SLITRK5, EYA4, ZBTB8B, XDH, PKNOX1, DDX25, MBNL2, GSN, FIBCD1, SOD3, SCN4B, SPX, CYP2D6, APOA1, RNASE10, PSD3, BBC3, SLC9D1, GCKR, MDK, LIPC, BCAR3, C11orf86, NOX4, TFCP2L1, RNFT2, PLCL1, COL8A1, NRGN, ADRA1B, MAP1LC3C, CD44, TRIM71, CKLF, EML5, HCN4, CLRN3, TUSC3, PNPLA1, LEFTY2, TSNAXIP1, C17orf107, ENG, DUSP1, PLCD3, NPAS1, ST8SIA5, TNNT3, CEMP1, PAFAH1B3, HOXB6, ZFP92, FGF1, UPP1, PRPH, PDLIM4, GATM, CCNA1, DMRTB1, CSMD2, ALOX12B, TMPRSS4, KIF6, SLC22A3, CAMK2N1, FHOD1, HECW1, GJA5, ADAM33, E2F1, TNN, ADAM23, EFNB1, KATNAL2, TREM1, MELTF, TRIM45, CDH11, CLDN10, SH3BGR, PHLPP2, ECM2, PRB3, AQP6, HEY1, CHST6, IFT70A, TPPP, CCDC152, B3GALT2, PCNX2, SMIM10L2B, ZNF658, EPHA6, FSTL3, SRARP, FAM3D, ZNF804B, CYB5D1, SVOPL, IFFO2, EDIL3, INSM1, RGS11, SLC9A5, RTN4R, MRAP2, CPAP, POU2F3, GOLGA8O, UTS2B, DUSP5, PAOX, TTLL7, DMBT1, PLAC9, PLPPR1, SEPTIN3, STX19, ATP11A, LRP2BP, STX11, SDC4, EMID1, ESRRG, ANKS1B, CD55, FAM171A2, ROPN1L, ITGA3, KIAA2013, ARRDC1, KCNH8, TNFRSF10C, GAS2L2, MICAL2, C14orf180, EFEMP1, PTPRG, FMOD, NGEF, HYAL2, MATN2, FN1, LGALS7B, RIN1, PPM1L, MLXIPL, LZTS1, PLAU, CLMN, HMGCS2, MAMLD1, NTN5, XKRX, FBXW12, GRIK1, BMX, BMP1, ABCA10, NR1D1, HKDC1, ACTRT3, PLEKHG1, SFTPC, SOX5, MRC2, TFF3, PRR7, ITGB4, CD276, CIMIP2C, PTPRD, SPTBN2, BBOX1, PDE4B, IGFBPL1, BCO1, SV2A, PEX5L, ERFE, VIT, RIPPLY1, LRIT3, FBLN1, SEC14L6, BHLHE40, CCDC141, INHBB, SEC14L4, AGR3, PGR, UNC5B, PRICKLE1, S100A1, NETO2, ENOX1, BCL2L1, CCDC42, ST6GALNAC6, TTYH2, FAM178B, VWA7, SMAD9, AOX1, ANO4, LDHAL6A, TRPC4, PRKX, VSTM4, CYP46A1, ATP7B, CORO2A, OR1L8, RASSF9, USP43, SLC5A8, C2CD4A, ABCC3, ICAM4, LOC102724560, KERA, HMGCLL1, TBC1D2, TSSK6, PAPPA2, DHRS3, GFPT2, NFATC1, PPP1R3B, SIRPA, IRAK1, ZCWPW2, IER5L, GDF10, ADGRG3, NOX1, TMEM174, YAF2, GLI1, PKDCC, PPFIA4, ADAMTS9, PROS1, ZFPM2, SALL4, GJA3, SIPA1L2, EMILIN2, MRO, GFUS, DNAH7, ACSM2A, FAM180A, NLGN3, SHANK2, DPT, DHRS2, NOVA1, ITGA2, NWD1, USP2, TPD52L1, EHD2, ID4, WNT3, DACT1, BPIFB1, IDO2, LAD1, ENAH, ACMSD, NT5E, TMEM71, FAM20C, AHR, SLIT1, BRINP3, ACBD7, PLA2G7, BCL2L10, GREM1, OTC, SEMA6D, CFAP61, PLK3, DHDH, MEGF9, HGD, EPHB1, WDR49, C8orf88, KLK1, SH2D6, SERTM1, DDIT4L, C19orf33, MYC, ARHGEF38, NID1, CLUL1, SLC7A4, TACSTD2, RET, PLK2, MTMR7, CCSER1, TLL1, CDKL3, ZDHHC14, MLLT1, LY6E, PHEX, NRG4, HAPLN1, SLC4A4, SDK1, SYTL5, GRHL3, EFHD2, PGCKA1, FAM133A, HSD17B3, SLC44A4, ASPA, CXCL17, MAGEL2, CASKIN1, SPON2, EFHD1, OAZ3, CARTPT, UNC80, MASP1, SLC5A5, DUSP15, PLAUR, APOC1, BHLHE41, CHRM3, GALNT9, SGCD, MANEAL, HSPB8, CDH24, COL4A6, XKR5, PIWIL2, EPPK1, SLC16A7, FXYD5, SNAP91, SYNDIG1, RIMBP2, CCR3, PTPRE, FEZ1, SYT1, UGT8, CCDC146, ST6GALNAC5, PTCH1, CPED1, TMEM184A, UNC13C, LRRIQ3, IL24, SPMIP8, PPP1R42, C1orf87, KIFC2, TMEM132A, MTUS2, GCK, B3GAT1, ADM, RHOV, CFAP276, NDRG1, CFAP221, F5, ELFN2, TRIM54, BTNL8, TBC1D4, ACOT12, HSD11B2, TCEAL7, SH3TC2, PABPC1L, NOS3, FHL1, VLDLR, LEMD1, HEY2, CSDC2, GFRA1, MCTP2, HAP1, BCL2L11, RXFP1, GNB4, CDC14B, PCSK5, KCNN2, ADM2, ADGRB3, MDH1B, FER1L6, TENT5B, CHRFAM7A, ANKDD1B, KCNJ8, STX2, RIPOR3, FAM110A, ME3, RAB34, CYSRT1, PRKN, RIMKLA, CCM2, UGT2B11, CLIP3, SMIM22, TMEM100
Column: 12943_2022_1665_MOESM2_ESM.xlsx-protein-coding-Gene_ID

Paper: PMC9549631 (part 3 of 4)
